Paper: PMC3953210
Gene lists read by software from the paper's tables and supplementary files (Rummagene). Names were converted to human gene symbols, whatever the organism studied; row order is not kept.

Column: pone.0090894.s004.pdf-0-GeneName
Caption: **Table S2**  (PDF)  Click here for additional data file
Genes (105): ABCG8, ABHD1, ADGRF3, AFF3, ALK, ALMS1, ANKAR, ANKRD36, APOB, ASTL, BIRC6, C2orf76, C2orf80, CALCRL, CASP8, CATSPERT, CCDC148, CD207, CEBPZ, CFAP221, CIMIP6, CKAP2L, CLHC1, CNPPD1, COL3A1, COL4A3, COL6A3, CWC22, CYBRD1, CYP1B1, CYP20A1, DEMA1, DHX57, DNAH7, DNAJC10, DNPEP, DPP10, ECEL1, EML4, ETAA1, FARSB, FIGLA, FLACC1, FN1, FRZB, FSHR, FSIP2, GCC2, GEN1, GPD2, GTF3C3, HAAO, HDLBP, IL36A, IMMT, INO80D, INPP5D, ITGAV, KDM3A, LCT, LRP2, LTBP1, MATN3, METTL21A, METTL8, MPP4, MTIF2, MYO3B, NBEAL1, NEB, NEUROD1, NGEF, NOSTRIN, OBSL1, PASK, PDE11A, PIKFYVE, PNPT1, POLR1A, POTEI, PPP4R3B, PSME4, R3HDM1, RAD51AP2, RFX8, RMDN2, SANBR, SCN7A, SCN9A, SP110, STK11IP, SULT6B1, TAF1B, TANC1, TMEM177, TMEM182, TOGARAM2, TRAK2, TTC21B, TTN, TUBA3E, USP34, USP37, WDSUB1, ZNF804A

Column: pone.0090894.s003.pdf-0-GeneName
Caption: **Table S1**  (PDF)  Click here for additional data file
Genes (69): ANKS1B, ANTXR2, ANXA8L1, APBA2, CAPN12, CCDC171, CCDC200, CCSER1, CDH13, CTDSPL, DDT, DDTL, DPP6, ERICH1, FFAR3, GALNTL6, GFUS, GNGT1, GPR42, GRK1, GSTT2B, GTF2A1L, HOMER2, JADE3, KCNB2, KCNIP4, KIF5C, KRTAP2-1, KRTAP2-2, KRTAP2-3, LHCGR, LILRA3, LSP1, MAMLD1, MAP2K3, MLIP, MUC3A, MYEOV, NIBAN1, NXPE1, OLFM3, OR2W3, PDE4DIP, PKHD1, PRIM2, PRR33, PRR4, PSMD14, RABGAP1L, RIPOR2, SH3RF3, SIGLEC14, SIGLEC5, SLC36A4, SMG1, SPOCK3, STON1-GTF2A1L, STPG2, TAS2R14, TAS2R43, TAS2R46, TJP2, TNNT3, TRPC6, TTC34, ZNF14, ZNF385D, ZNF623, ZNF804A
